Gene lists read by software from the paper's tables and supplementary files (Rummagene). Names were converted to human gene symbols, whatever the organism studied; row order is not kept.

Genes (10): KIF13A, DOK4, BPTF, EIF2B1, SPRED2, RBM26, RREB1, KCTD5, LATS2, TOP2A
Column: elife-65184-supp2.docx-0-CXR_A1
Caption: clone were found with non- or mis-sense mutations through this approach (Figure 1B and **Supplementary file 2**)  Non- or mis-sense mutations found in CX-5461-resistant (CXR) clones.Nucleotide changes and resulting amino acid modifications are indicated for each mutated gene. 1Topoisomerase 2α (TOP2A) mutations found by a manual analysis of RNA-seq data

Genes (9): SULF2, ARHGEF12, CRACD, G3BP1, B4GALNT4, JDP2, CALR, TOX2, ADCK2
Column: elife-65184-supp2.docx-0-CXR_A2

Genes (16): RBM26, EIF2B1, KIF13A, TESMIN, BPTF, KCTD5, ETNK1, DOK4, LATS2, TOP2A, SPRED2, KDM5B, TBC1D24, FAM219A, GLIPR2, RAF1
Column: elife-65184-supp2.docx-0-CXR_A3

Paper: PMC8279764
